Paper: PMC4599618
Source: Rummagene, which extracts columns of genes from supplementary tables. Genes are given as human symbols even where the study used another organism, and not in the table's order.

Column: ijn-10-199.nxml--Formulation
Caption: vitro cumulative drug release of metformin from all the formulations (F1–F7) are shown in **Table 4**  In vitro dissolution (% cumulative release) profile of metformin buccal filmF1F2F3F4F5F6F7
Genes (5): ATP5PF, F3, F7, F2, F5
